Gene lists read by software from the paper's tables and supplementary files (Rummagene). Names were converted to human gene symbols, whatever the organism studied; row order is not kept.

Genes (40): FOS, FGFR1OP2, PCYT1B, GPC5, FCRL1, DUOX1, PYGB, LRP1, NSD1, KCNS2, OR7C1, UNC5C, RNASEL, PRMT7, ARHGEF12, KIF7, ARID4B, POSTN, TFEC, PIAS2, SPATA9, PYCR3, ITPKB, HCN1, SOD2, CADM2, KLHL24, DNAH5, FAAP100, HEMK2, CWF19L2, ZNF287, GREB1, CLDN23, PROK2, USP21, FUT6, HIPK2, NR4A2, UNC13C
Column: main.nxml--Symbol
Caption: the plasma membrane. Many of these proteins are transmembrane receptors or G-protein coupled receptors (**Table 3**)  Products of the Top 20 Upregulated and the Top 20 Down-regulated Genes: Location within the cell and the type of proteinFOSITPKBPOSTNGREB1KLHL24NR4A2SOD2OR7C1CLDN23PROK2FGFR1OP2ARID4BTFECUNC13CHCN1FCRL1GPC5PIAS2ARHGEF12LRP1UNC5CC17orf70DNAH5PCYT1BUSP21KIF7PYGBRNASELKCNS2DUOX1HIPK2ZNF287CADM2FUT6N6AMT1SPATA9PRMT7PYCRLNSD1CWF19L2

Paper: PMC5614618
